Paper: PMC9326225
Gene lists read by software from the paper's tables and supplementary files (Rummagene). Names were converted to human gene symbols, whatever the organism studied; row order is not kept.

Column: DataSheet1.xlsx-TableS1-Table_S1_Definitive_CHD_related_genes_and_candidate_or_potential_CHD_related_genes_by_this_study
Caption: Click here for additional data file
Genes (541): ABCA2, ABCC9, ABCD3, ACAN, ACTA2, ACTB, ACTC1, ACVR1, ACVR2B, ADAM17, ADAMTS10, ADAMTS6, ADCY7, ADNP, AGPS, AGRN, AGT, AKAP1, AKAP6, AMBRA1, AMER1, ANK3, ANKHD1, ANKRD11, ANKS6, AP1B1, AP2B1, APC, APH1B, APOB, AQR, ARHGAP29, ARHGAP31, ARID1A, ARL13B, ARL6, ARRB2, ASXL1, ATG2A, ATIC, ATL2, ATP13A1, ATP2B1, ATP2C1, ATP8B2, ATR, B3GALT6, B4GALT7, BBS1, BBS10, BBS12, BBS2, BBS4, BBS5, BBS7, BBS9, BCAR1, BCL9, BCOR, BICC1, BLK, BMPR1A, BMPR2, BRAF, BRCA2, CACNA1C, CACNA1H, CAD, CASZ1, CBL, CC2D2A, CCBE1, CCDC39, CCDC40, CCN1, CCT5, CD96, CDH17, CDK13, CDKN1C, CEP290, CEP41, CEP57, CERT1, CFC1, CHD4, CHD7, CHD8, CHRNA1, CHST14, CHST3, CHUK, CITED2, CLCN7, CLSPN, CLUH, CNTRL, COL11A1, COL18A1, COL1A1, COL1A2, COL27A1, COL2A1, COL3A1, COL5A1, COL5A2, COL5A3, COL6A1, COL6A2, COL6A5, COL7A1, COPS6, COX7B, CREBBP, CRELD1, CSF1, CTCF, CTDP1, CTNNB1, CWC22, CXCR4, CYFIP1, DAAM1, DAG1, DAND5, DAW1, DCHS1, DCTN5, DDX11, DDX59, DGCR2, DGKD, DHCR7, DIS3L2, DNAAF1, DNAAF19, DNAAF2, DNAAF3, DNAAF4, DNAH11, DNAH5, DNAH8, DNAI1, DNAI2, DNAL1, DNM2, DOCK6, DRC1, DSP, DVL1, DYNC2H1, DYNC2I1, DYRK1A, ECE1, EDN1, EFTUD2, EHMT1, EIF6, ELN, ENAH, EOGT, EP300, ESCO2, ETS1, ETV2, EVC, EVC2, EXOSC10, F13A1, FAM135A, FARSB, FBLN1, FBLN5, FBN1, FBN2, FBN3, FGF8, FGFR1, FGFR2, FGFR4, FHIP1B, FIG4, FKBP14, FKTN, FLNA, FLNB, FLT4, FN1, FOXC1, FOXC2, FOXF1, FOXH1, FOXJ1, FOXO1, FOXP1, FPR1, FREM2, FRYL, FTO, FUZ, GANAB, GATA4, GATA5, GATA6, GDF1, GJA1, GLI3, GNA12, GNAS, GNL3, GOT2, GP1BA, GPC3, GPC6, HAND1, HAND2, HCCS, HCFC1, HDAC4, HDAC7, HECTD1, HERC1, HES1, HEY2, HIF3A, HOXA1, HRAS, HSPG2, IFT122, IFT140, IFT74, IFT80, IGFBP7, INO80, INPP5D, INVS, IQGAP1, IRS1, IRX5, ITGA6, ITGA7, ITGB1, ITPR1, JAG1, JAG2, JARID2, KANK2, KANSL1, KAT6A, KAT6B, KCNH2, KDM6A, KDM6B, KDR, KIF13A, KIF7, KLB, KMT2A, KMT2B, KMT2D, KMT2E, KRAS, LAMA5, LBR, LEFTY2, LOX, LOXL3, LRP1, LRP2, LRP5, LTBP1, LTBP3, LTBP4, MACF1, MAGI1, MAP2K1, MAP2K2, MAP2K3, MAPK8IP3, MBD6, MED12, MED13L, MEGF8, MEIS2, MEN1, MESD, MGA, MGAT2, MGP, MIB1, MID1, MKKS, MKS1, MLST8, MMP21, MPLKIP, MRPL1, MSH6, MSX1, MYH10, MYH11, MYH6, MYH7, MYLK, MYO18A, MYOG, NAA15, NAT8, NDST1, NEK1, NEK8, NEXN, NF1, NFATC1, NFATC4, NFIX, NIPBL, NKX2-5, NKX2-6, NMD3, NME8, NNT, NOC4L, NODAL, NONO, NOTCH1, NOTCH2, NPHP3, NPHP4, NR1D2, NR2F2, NRAS, NRG3, NRXN1, NSD1, NSD2, NSDHL, NUP153, NUP62, NUP85, ODAD1, ODAD2, ODAD3, OFD1, PAN2, PCDHA9, PCSK5, PDE2A, PEX1, PEX10, PEX12, PEX13, PEX2, PEX26, PEX5, PGR, PHGDH, PIAS3, PIK3C2B, PITX2, PKD1, PKD1L1, PKD2, PKP2, PLEC, PLEKHO1, PLOD1, PLXND1, POPDC1, PPARGC1A, PPP5C, PQBP1, PRDM1, PRICKLE1, PRKD1, PRPF19, PRPF40B, PSKH1, PTEN, PTF1A, PTK7, PTPN11, PTPN6, PTPRF, QSER1, RAB23, RAD21, RAD54L2, RAF1, RAI1, RALGDS, RARB, RBFOX1, RBFOX2, RBM10, RBM20, RBM8A, RBPJ, RFX3, RIT1, RNF135, ROBO1, ROCK2, ROR2, RPGRIP1L, RPL11, RPL35A, RPL5, RPS10, RPS17, RPS19, RPS24, RPS26, RPS7, RRAS, RSPH4A, RSPH9, RSRC1, RUNX1T1, RYR1, RYR2, RYR3, SALL1, SALL4, SAP130, SCN5A, SEMA3E, SETBP1, SETD1A, SETDB1, SF3A3, SF3B4, SH3PXD2B, SHANK3, SHH, SHOC2, SIPA1L2, SKI, SKIC3, SLC12A2, SLC2A10, SLC4A2, SLIT3, SMAD2, SMAD3, SMAD4, SMAD5, SMAD6, SMARCA2, SMARCA4, SMARCB1, SMARCC1, SMARCC2, SMARCE1, SMC1A, SMC3, SMPD1, SMS, SMURF1, SMYD4, SNRPB, SNX17, SON, SOS1, SOS2, SOX13, SOX17, SOX2, SOX9, SPRED1, SPTBN1, SPTBN5, SRA1, SRCAP, SSH1, SSH2, STAMBP, STRA6, SUFU, SULF1, SYNE2, TAB1, TAB2, TAF1, TBC1D24, TBC1D32, TBX1, TBX18, TBX2, TBX20, TBX3, TBX5, TCAP, TCF12, TCF7L1, TCF7L2, TCOF1, TENM4, TFAP2B, TGFB2, TGFB3, TGFBR1, TGFBR2, THBS2, TIMELESS, TLL1, TMEM67, TMOD3, TMTC2, TNC, TNFAIP3, TNS1, TPM1, TRIM32, TRPM4, TSC1, TSC2, TTC21B, TTC8, TTN, TWIST1, UBAP2, UBR1, ULK3, USP25, UTRN, VAV3, VEGFA, WDR19, WDR35, WDR70, WNT5A, XPC, ZBTB14, ZC3H3, ZEB2, ZFPM2, ZFYVE16, ZIC3, ZMIZ1, ZMPSTE24

Column: DataSheet1.xlsx-TableS1-Unnamed_1
Caption: Click here for additional data file
Genes (543): ABCA2, ABCC9, ABCD3, ACAN, ACTA2, ACTB, ACTC1, ACVR1, ACVR2B, ADAM17, ADAMTS10, ADAMTS6, ADCY7, ADNP, AGPS, AGRN, AGT, AKAP1, AKAP6, AMBRA1, AMER1, ANK3, ANKHD1, ANKRD11, ANKS6, AP1B1, AP2B1, APC, APH1B, APOB, AQR, ARHGAP29, ARHGAP31, ARID1A, ARL13B, ARL6, ARRB2, ASXL1, ATG2A, ATIC, ATL2, ATP13A1, ATP2B1, ATP2C1, ATP8B2, ATR, B3GALT6, B4GALT7, BBS1, BBS10, BBS12, BBS2, BBS4, BBS5, BBS7, BBS9, BCAR1, BCL9, BCOR, BICC1, BLK, BMPR1A, BMPR2, BRAF, BRCA2, CACNA1C, CACNA1H, CAD, CASZ1, CBL, CC2D2A, CCBE1, CCDC39, CCDC40, CCNA2, CCT5, CD96, CDH17, CDK13, CDKN1C, CEP290, CEP41, CEP57, CERT1, CFC1, CHD4, CHD7, CHD8, CHRNA1, CHST14, CHST3, CHUK, CIROZ, CITED2, CLCN7, CLSPN, CLUH, CNTRL, COL11A1, COL18A1, COL1A1, COL1A2, COL27A1, COL2A1, COL3A1, COL5A1, COL5A2, COL5A3, COL6A1, COL6A2, COL6A5, COL7A1, COPS6, COX7B, CPLANE1, CREBBP, CRELD1, CSF1, CTCF, CTDP1, CTNNB1, CWC22, CXCR4, CYFIP1, DAAM1, DAG1, DAND5, DAW1, DCHS1, DCTN5, DDX11, DDX59, DGCR2, DGKD, DHCR7, DIS3L2, DNAAF1, DNAAF19, DNAAF2, DNAAF3, DNAAF4, DNAH11, DNAH5, DNAH8, DNAI1, DNAI2, DNAL1, DNM2, DOCK6, DRC1, DSP, DVL1, DYNC2H1, DYNC2I1, DYRK1A, ECE1, EDN1, EFTUD2, EHMT1, EIF6, ELN, ENAH, EOGT, EP300, ESCO2, ETS1, ETV2, EVC, EVC2, EXOSC10, F13A1, FAM135A, FARSB, FBLN1, FBLN5, FBN1, FBN2, FBN3, FGF8, FGFR1, FGFR2, FGFR4, FHIP1B, FIG4, FKBP14, FKTN, FLNA, FLNB, FLT4, FN1, FOXC1, FOXC2, FOXF1, FOXH1, FOXJ1, FOXO1, FOXP1, FPR1, FREM2, FRYL, FTO, FUZ, GANAB, GATA4, GATA5, GATA6, GDF1, GJA1, GLI3, GNA12, GNAS, GNL3, GOT2, GP1BA, GPC3, GPC6, HAND1, HAND2, HCCS, HCFC1, HDAC4, HDAC7, HECTD1, HERC1, HES1, HEY2, HIF3A, HOXA1, HRAS, HSPG2, IFT122, IFT140, IFT74, IFT80, IGFBP7, INO80, INPP5D, INVS, IQGAP1, IRS1, IRX5, ITGA6, ITGA7, ITGB1, ITPR1, JAG1, JAG2, JARID2, KANK2, KANSL1, KAT6A, KAT6B, KCNH2, KDM6A, KDM6B, KDR, KIF13A, KIF7, KLB, KMT2A, KMT2B, KMT2D, KMT2E, KRAS, LAMA5, LBR, LEFTY2, LOX, LOXL3, LRP1, LRP2, LRP5, LTBP1, LTBP3, LTBP4, MACF1, MAGI1, MAP2K1, MAP2K2, MAP2K3, MAPK8IP3, MBD6, MED12, MED13L, MEGF8, MEIS2, MEN1, MESD, MGA, MGAT2, MGP, MIB1, MID1, MKKS, MKS1, MLST8, MMP21, MPLKIP, MRPL1, MSH6, MSX1, MYH10, MYH11, MYH6, MYH7, MYLK, MYO18A, MYOG, NAA15, NAT8, NDST1, NEK1, NEK8, NEXN, NF1, NFATC1, NFATC4, NFIX, NIPBL, NKX2-5, NKX2-6, NMD3, NME8, NNT, NOC4L, NODAL, NONO, NOTCH1, NOTCH2, NPHP3, NPHP4, NR1D2, NR2F2, NRAS, NRG3, NRXN1, NSD1, NSD2, NSDHL, NUP153, NUP62, NUP85, ODAD1, ODAD2, ODAD3, OFD1, PAN2, PCDHA9, PCSK5, PDE2A, PEX1, PEX10, PEX12, PEX13, PEX2, PEX26, PEX5, PGR, PHGDH, PIAS3, PIK3C2B, PITX2, PKD1, PKD1L1, PKD2, PKP2, PLEC, PLEKHO1, PLOD1, PLXND1, POPDC1, PPARGC1A, PPP5C, PQBP1, PRDM1, PRICKLE1, PRKD1, PRPF19, PRPF40B, PSKH1, PTEN, PTF1A, PTK7, PTPN11, PTPN6, PTPRF, QSER1, RAB23, RAD21, RAD54L2, RAF1, RAI1, RALGDS, RARB, RBFOX1, RBFOX2, RBM10, RBM20, RBM8A, RBPJ, RFX3, RIT1, RNF135, ROBO1, ROCK2, ROR2, RPGRIP1L, RPL11, RPL35A, RPL5, RPS10, RPS17, RPS19, RPS24, RPS26, RPS7, RRAS, RSPH4A, RSPH9, RSRC1, RUNX1T1, RYR1, RYR2, RYR3, SALL1, SALL4, SAP130, SCN5A, SEMA3E, SETBP1, SETD1A, SETDB1, SF3A3, SF3B4, SH3PXD2B, SHANK3, SHH, SHOC2, SIPA1L2, SKI, SKIC3, SLC12A2, SLC2A10, SLC4A2, SLIT3, SMAD2, SMAD3, SMAD4, SMAD5, SMAD6, SMARCA2, SMARCA4, SMARCB1, SMARCC1, SMARCC2, SMARCE1, SMC1A, SMC3, SMPD1, SMS, SMURF1, SMYD4, SNRPB, SNX17, SON, SOS1, SOS2, SOX13, SOX17, SOX2, SOX9, SPRED1, SPTBN1, SPTBN5, SRA1, SRCAP, SSH1, SSH2, STAMBP, STRA6, SUFU, SULF1, SYNE2, TAB1, TAB2, TAF1, TBC1D24, TBC1D32, TBX1, TBX18, TBX2, TBX20, TBX3, TBX5, TCAP, TCF12, TCF7L1, TCF7L2, TCOF1, TENM4, TFAP2B, TGFB2, TGFB3, TGFBR1, TGFBR2, THBS2, TIMELESS, TLL1, TMEM67, TMOD3, TMTC2, TNC, TNFAIP3, TNS1, TPM1, TRIM32, TRPM4, TSC1, TSC2, TTC21B, TTC8, TTN, TWIST1, UBAP2, UBR1, ULK3, USP25, UTRN, VAV3, VEGFA, WDR19, WDR35, WDR70, WNT5A, XPC, ZBTB14, ZC3H3, ZEB2, ZFPM2, ZFYVE16, ZIC3, ZMIZ1, ZMPSTE24

Column: DataSheet1.xlsx-Table_S6-Unnamed_7
Caption: Click here for additional data file
Genes (41): ANK3, APC, ARID1A, ATP2C1, BBS2, BBS9, BICC1, BMPR2, COL3A1, COL5A2, DSP, FREM2, KDR, KMT2A, KMT2D, MED13L, MEGF8, MIB1, MYLK, NEK1, NIPBL, NODAL, NONO, NSD1, ODAD1, PEX1, PEX12, PKP2, RAD21, RYR2, SETBP1, SHANK3, SKIC3, SMAD6, SON, SYNE2, TAB2, TCAP, TRPM4, WDR35, ZEB2

Column: DataSheet1.xlsx-Table_S7-Unnamed_4
Caption: Click here for additional data file
Genes (884): AADACL3, AADAT, AAK1, AARS2, ABCA13, ABCA2, ABCA4, ABCA7, ABCB11, ABCC1, ABCC10, ABL2, ACAN, ACAT1, ACSS1, ADAM32, ADAMTS10, ADCY4, ADCY7, ADGRB3, ADGRL2, ADGRV1, AGRN, AGT, AHDC1, AHNAK, AK5, AKAP1, AKAP12, AKR1C4, ALDH3B2, ALDH4A1, ALPK2, ALPK3, AMDHD1, AMER3, ANKHD1-EIF4EBP3, ANKLE2, ANKMY1, ANKRD11, ANO9, APC, APH1B, APOB, APOBR, APOH, APOL4, AQR, ARHGAP18, ARHGAP29, ARHGEF10, ARHGEF10L, ARHGEF12, ARHGEF16, ARHGEF17, ARHGEF26, ARRB2, ASB10, ASB4, ASCC3, ASIC4, ASNSD1, ASPDH, ASPM, ASXL1, ATF5, ATG3, ATOSA, ATP10A, ATP10B, ATP6V0A4, ATP8B3, ATP9A, ATR, AUP1, B4GALNT4, B4GALT7, BAIAP3, BAK1, BBS9, BCL11A, BDKRB1, BEST3, BIRC6, BLK, BLTP1, BRCA2, BSN, BTBD2, BTN1A1, C12orf56, C16orf46, C1QTNF4, C2CD2L, C2orf81, C3orf80, C4orf50, C4orf54, C6orf141, C6orf58, C7orf57, CABP1, CACNA1A, CACNA1B, CACNA2D4, CALHM1, CALHM4, CAPN8, CARD6, CARS2, CASP10, CATSPERE, CATSPERT, CBR3, CCDC110, CCDC178, CCDC180, CCDC57, CCDC59, CCDC7, CCDC71, CCDC88C, CCT5, CD151, CD164L2, CD93, CDH17, CDHR5, CEBPZOS, CELF3, CELSR1, CELSR2, CEP104, CEP97, CFAP20DC, CFAP52, CFAP54, CFAP69, CHMP3, CHRNE, CHSY1, CIB2, CILP, CITED2, CNGB1, CNN2, CNTNAP2, CNTROB, COG3, COL10A1, COL17A1, COL18A1, COL1A1, COL1A2, COL21A1, COL24A1, COL4A6, COL5A3, COL6A2, COL6A5, COL7A1, COQ6, CPA3, CPEB2, CPT1B, CPT2, CRB1, CRYBG2, CRYBG3, CSF1, CSGALNACT1, CST7, CST9, CTRB2, CWC22, CWH43, CYC1, CYP4F22, CYTH3, DAAM1, DAG1, DBX2, DCDC2, DDHD1, DDOST, DDX4, DENND1A, DENND2A, DHCR7, DLX2, DMXL1, DNAH11, DNAH6, DNAH8, DNAH9, DNAJC13, DNAJC21, DNASE1L1, DOP1B, DPP10, DPY19L4, DSCAML1, DSG3, DSPP, DUOX2, DYNC2H1, DZANK1, EBF2, EBLN1, EEF2K, EHD1, EIF2AK4, EIF2B3, EIF2S3B, EIF4G2, ELP6, EMC8, EPCIP, EPHA8, EPN3, EPPK1, EPRS1, ERCC4, ESPNL, ESRRA, ETFDH, EXOC3L1, EXOC6, EXOSC10, EXPH5, EYA1, F11R, F13A1, FAH, FAM149A, FAM186A, FAM193B, FAM20A, FAM222A, FAT2, FAT4, FBLN2, FBN3, FBRS, FBXL7, FBXO39, FBXO46, FCRL5, FGFR4, FHIP2B, FIGNL2, FJX1, FMN1, FMN2, FN1, FNBP4, FOXD2, FOXE3, FOXH1, FOXN3, FOXP1, FOXQ1, FPR1, FREM2, FSIP2, FTCD, FYB2, FYCO1, FZD10, G6PC3, GAL3ST1, GAL3ST4, GARIN5B, GAS2L1, GASK1A, GAST, GBF1, GBP7, GC, GIMAP4, GLI4, GLIS3, GNAS, GNL3, GNPTAB, GNRH1, GOLGA5, GOLGA6L2, GP1BA, GPBP1, GPR108, GPR19, GPRIN1, GPSM1, GPX7, GRB10, GRIK1, GRIN3B, GRK2, GUCA1B, GUCY1A1, GZMM, H2AC1, HAP1, HAVCR1, HCFC1, HEATR3, HELZ, HELZ2, HEPACAM, HEXA, HIC1, HIC2, HIF3A, HIVEP1, HIVEP2, HIVEP3, HKDC1, HMGCL, HMGXB3, HMX3, HNRNPUL2, HOMEZ, HOOK1, HOXA3, HOXB5, HOXC11, HOXD3, HPS5, HR, HRH1, HSPG2, HTR3A, HTRA4, HUS1B, HYAL2, IGFN1, IGSF11, IL10RA, IL12RB1, ILDR1, INAFM1, INPP5D, INSM2, IPO4, IPO5, IQGAP1, IQGAP2, IRS1, IRX4, IRX6, ITGA6, ITGA7, ITGAD, ITPKB, ITPR3, JHY, JMJD1C, JPH3, KALRN, KANK1, KANK2, KANK4, KAT14, KAT6A, KBTBD13, KCNB2, KCNF1, KCNK15, KCNQ2, KCNV2, KCTD1, KDM6B, KIAA1614, KICS2, KIF13A, KIF16B, KIF26A, KIF3C, KIF5C, KIFBP, KIFC2, KLB, KLHDC4, KLHDC7A, KLHL10, KLHL26, KLHL31, KLK11, KLK5, KLKB1, KMT2B, KMT2D, KNDC1, KRI1, KRT25, KRTAP10-11, KRTAP10-4, KRTAP10-8, KRTAP5-4, LAMA5, LANCL1, LARP4, LATS1, LCN10, LGR4, LGR6, LIMD1, LIN37, LINS1, LIPC, LMF2, LMNB2, LMO7, LOXL3, LPAR5, LPIN1, LRCH1, LRFN2, LRIG2, LRP5, LRRN1, LRTM3, LTK, LTN1, LYSMD4, MACC1, MACF1, MAEA, MAN1B1, MAN2B1, MAN2C1, MAP10, MAP1A, MAP1B, MAP2K3, MAP3K4, MAP9, MAPK15, MAPK8IP2, MAST4, MBD5, MBD6, MCM9, MCOLN3, MELK, MEN1, METRNL, METTL4, METTL5, MGA, MGAM2, MIA3, MLH1, MLLT1, MLLT6, MLST8, MMEL1, MROH7, MRPL1, MRPL19, MRPL52, MRPS18C, MRTFA, MSH6, MTCL3, MTG2, MTHFR, MTUS1, MUC16, MUC17, MUC4, MUC6, MYH7B, MYO15A, MYO15B, MYO18B, MYO5A, MYO5C, MYO9B, MYOC, MYOG, MYOM2, NAA80, NACA, NAIF1, NANOGNB, NAV2, NAV3, NBAS, NCAPH2, NCKAP5, NCKAP5L, NDNF, NDUFAF4, NEB, NECTIN1, NEFM, NEK9, NEMF, NENF, NID2, NKX2-1, NLE1, NLRC3, NLRP12, NLRP3, NLRP6, NMD3, NOC2L, NOC4L, NODAL, NOL10, NOP16, NOSIP, NPR1, NPR3, NPY4R2, NR1I3, NRCAM, NRG3, NT5DC2, NUP153, NUP62, NUP85, NUTM1, OAT, OBSCN, OBSL1, OCA2, OLFML2A, OPN4, OR10A6, OR10J1, OR11G2, OR13G1, OR1C1, OR1I1, OR1L8, OR2B11, OR2D2, OR2G6, OR4B1, OR4C16, OR4K13, OR4L1, OR51Q1, OR52E4, OR52N1, OR5A1, OR5AS1, OR6C65, OR6C76, OR6Q1, OR8B4, OR8I2, OSBP2, OTOF, OVCH2, OXA1L, P3H3, P3H4, PABPC4L, PADI2, PADI4, PATJ, PAXX, PCDH12, PCDH15, PCDH7, PCDH8, PCDHAC2, PCDHGB3, PCLO, PCM1, PDCD4, PDE9A, PERM1, PEX2, PGM2L1, PGR, PHF14, PHF20L1, PHOSPHO2-KLHL23, PIEZO1, PIGB, PIGZ, PIP4K2C, PITPNM2, PITRM1, PIWIL2, PKD1L3, PLA2G4C, PLBD1, PLCB3, PLEC, PLEKHG1, PLEKHM3, PLIN3, PLIN4, PLXNA4, PMEPA1, PNKP, PNLIPRP2, PNRC1, POMGNT2, POR, PPARGC1A, PPL, PPP1R3F, PPP1R9B, PPP5C, PRAG1, PRDM2, PREB, PRICKLE4, PRIM2, PRMT2IP, PROB1, PROM1, PRPF19, PRPF40B, PRR36, PRRT3, PRSS55, PRUNE2, PSAPL1, PTGFRN, PTPN6, PUSL1, PXDNL, R3HCC1, RAB3GAP1, RAB44, RABEP2, RALGDS, RARS1, RAVER1, RBM15, RBM15B, RBM20, RBM26, RBM27, RBM46, RBM47, RBMXL3, RECQL4, REST, RFC1, RHBDF2, RHBG, RLN3, RNF10, RNF225, ROCK2, RP1L1, RRBP1, RRP1B, RSRC1, RTL1, RUSC2, RYR1, S1PR5, SACS, SALL1, SALL2, SART3, SBF1, SCAMP1, SCARF1, SCART1, SCMH1, SCN11A, SCN5A, SCNN1D, SCO2, SCRIB, SCTR, SDF4, SEMA3D, SEMA6B, SEMA6D, SEPTIN12, SERINC4, SETBP1, SETD1A, SETD1B, SETD2, SETDB1, SETX, SF3A3, SH2B3, SH3GLB2, SH3PXD2A, SH3TC1, SHANK2, SHISA6, SI, SIPA1L1, SIRT6, SIRT7, SLBP, SLC12A7, SLC14A2, SLC15A2, SLC17A9, SLC18A3, SLC22A12, SLC22A24, SLC24A1, SLC25A13, SLC25A33, SLC25A38, SLC26A3, SLC34A1, SLC35G2, SLC39A3, SLC39A4, SLC45A4, SLC5A10, SLC5A3, SLC67A2, SLC6A20, SLC8A1, SLC8A3, SLITRK2, SLITRK6, SMARCC2, SMPD1, SMYD1, SNAP91, SNPH, SNX30, SORL1, SOS2, SOX12, SOX3, SOX7, SP4, SPATA31E1, SPATS2L, SPNS2, SPPL2C, SPRED1, SPTBN5, SRA1, SRMS, SRPK3, SRRD, STAB2, STK11IP, STN1, STOX2, STX10, STXBP4, SUCLG2, SUGP2, SVIL, SYNE2, SYNM, TAAR9, TANC2, TAS1R1, TAS1R3, TAS2R38, TAS2R9, TASOR, TASOR2, TBCD, TBCEL-TECTA, TBCK, TBX5, TC2N, TEDC2, TEKTIP1, TENT5A, THAP7, THBS2, TICRR, TIGD4, TIMELESS, TKFC, TLCD3A, TLN2, TLNRD1, TLR1, TLR5, TLX3, TMBIM4, TMEM120A, TMEM200C, TMEM25, TMEM259, TMEM51, TMPRSS11F, TMPRSS7, TMX2, TNC, TNFAIP3, TNN, TNS1, TNS4, TOP1MT, TRAF3IP2, TRIM13, TRIM6, TRPM2, TRPM3, TSHZ1, TSPAN12, TTLL1, TTN, TUBB1, TUBGCP6, UBAP2L, UBE4A, UBQLNL, UBXN2B, UBXN6, UCN3, UGT8, ULK3, URB2, UROS, USF3, USH2A, USP34, USP7, UTRN, VAV3, VWC2, VWDE, WARS1, WDR6, WDR62, WDR70, WDR81, WDR87, WDR90, WFIKKN1, WFS1, WIZ, XPC, XRCC1, XRCC5, YLPM1, ZAN, ZBTB5, ZC2HC1C, ZFAT, ZFHX3, ZFHX4, ZFP36L2, ZFP90, ZFYVE16, ZNF2, ZNF276, ZNF283, ZNF304, ZNF324B, ZNF382, ZNF384, ZNF441, ZNF45, ZNF469, ZNF48, ZNF516, ZNF517, ZNF518A, ZNF620, ZNF623, ZNF660, ZNF665, ZNF681, ZNF749, ZNF777, ZNF778, ZNF804A, ZNF804B, ZNF830, ZNF865, ZNRF4, ZSWIM8, ZZEF1

Column: DataSheet1.xlsx-Table_S8-Table_S8_Protein_interactions_among_86_potential_CHD-related_genes_and_definitive_CHD_genes
Caption: Click here for additional data file
Genes (86): ADCY7, AGRN, AGT, AKAP1, APH1B, APOB, AQR, ARRB2, ATR, B4GALT7, BLK, BRCA2, CCT5, CDH17, COL18A1, COL5A3, COL6A2, COL6A5, COL7A1, CSF1, CWC22, DAG1, DNAH8, EXOSC10, F13A1, FBN3, FGFR4, FN1, FPR1, GNAS, GNL3, GP1BA, HCFC1, HIF3A, HSPG2, INPP5D, IQGAP1, IRS1, ITGA6, ITGA7, KAT6A, KDM6B, KLB, LOXL3, MAP2K3, MEN1, MGA, MLST8, MRPL1, MSH6, MYOG, NMD3, NOC4L, NRG3, NUP153, NUP62, NUP85, PGR, PLEC, PPARGC1A, PPP5C, PRPF19, PRPF40B, PTPN6, RALGDS, ROCK2, RSRC1, RYR1, SETD1A, SETDB1, SF3A3, SMARCC2, SMPD1, SPRED1, SPTBN5, SRA1, THBS2, TIMELESS, TNC, TNFAIP3, TTN, ULK3, UTRN, VAV3, XPC, ZFYVE16

Column: DataSheet1.xlsx-Table_S8-Unnamed_1
Caption: Click here for additional data file
Genes (147): ACAN, ACTB, ADAM17, ADAMTS10, ADAMTS6, AP2B1, ARID1A, ASXL1, B3GALT6, BBS1, BBS10, BBS2, BBS4, BBS5, BBS7, BBS9, BCAR1, BMPR1A, BMPR2, BRAF, CACNA1C, CBL, CHD4, CHD7, CHD8, CHRNA1, CHUK, CITED2, CLSPN, COL11A1, COL1A1, COL1A2, COL5A1, COL6A1, CREBBP, CTNNB1, CXCR4, DCTN5, DDX11, DIS3L2, DNAH5, DNAI2, EDN1, EFTUD2, EIF6, ELN, EP300, FBLN1, FBLN5, FBN1, FBN2, FGF8, FGFR1, FGFR2, FLNA, FLNB, FLT4, FOXO1, GJA1, GLI3, GPC3, GPC6, HDAC4, HES1, HRAS, INO80, ITGB1, JARID2, KANSL1, KAT6B, KDM6A, KDR, KMT2A, KMT2B, KMT2D, KMT2E, KRAS, LAMA5, LOX, LRP1, LRP2, LTBP1, LTBP4, MAP2K1, MAP2K2, MKKS, MYH10, MYH11, MYH6, NDST1, NF1, NOTCH1, NOTCH2, NRAS, NRXN1, NSD2, ODAD1, PIAS3, PIK3C2B, PRKD1, PTEN, PTPN11, PTPRF, RAD21, RAF1, RBM8A, ROR2, RPL11, RPL35A, RPL5, RPS17, RPS19, RPS24, RPS26, RPS7, RRAS, RYR2, RYR3, SF3B4, SMAD2, SMAD3, SMAD4, SMARCA2, SMARCA4, SMARCB1, SMARCC1, SMARCE1, SMC3, SNRPB, SOS1, SUFU, TAB1, TAB2, TAF1, TCF12, TCF7L2, TGFB3, TGFBR1, TGFBR2, TLL1, TSC1, TSC2, TTC8, TWIST1, VEGFA, WDR70, WNT5A
